Source: Rummagene, which extracts columns of genes from supplementary tables. Genes are given as human symbols even where the study used another organism, and not in the table's order.

Genes (2445): DYNLL2, GCH1, NFKB1, PALS1, CCNG1, ESPL1, ATP10B, STC1, POLE2, ING2, ELAC1, FGFR3, TK2, KRTAP10-5, GZMH, IQSEC1, MKRN2, RPS6KB1, GFRA2, DTD2, GABRA4, DCAF16, WNT7A, PARD6A, RBFA, DORIP1, COMMD8, MRC2, IFT140, TRAF2, DCAF7, IL4, PTK2B, CLCN7, PHOX2B, DLGAP5, MAT2B, BLOC1S4, NEDD4L, PPP1R26, FCN1, SLC12A2, HOXC8, CA7, ZNRF1, SPINK1, PCDHGA6, PHYHIP, SPATA33, USP17L24, ATL1, SLIRP, AHSA1, TSR3, CNIH1, CCDC196, PDLIM7, FECH, ZBTB42, CKLF-CMTM1, DIPK1B, POLK, CCNO, TMC7, RAB28, SLC75A1, CMBL, RARS1, RFTN1, LZTS1, PRDM6, SMG1, HBA2, KRT84, ABAT, NDUFV3, ROPN1L, KIF20A, CFAP99, TCERG1, CEP112, ABLIM3, SPINK9, CDC42SE2, IRX1, DUSP26, WDR17, ZSCAN30, VCAN, ATP9B, ANO7, GASK1B, C14orf132, FBXL16, CFAP53, CDO1, TSC2, SEC23A, ZNF385D, PCDHGC3, CAMLG, IL34, CHD1, TMEM63C, PSMC1, SLC14A2, SLC38A6, CCDC149, RMI2, KRTAP10-3, CARD9, RASGRF2, LUC7L, CPSF2, CCAR2, AFAP1L1, BHMT, MTMR4, FST, GPR150, PPP2R5C, HOXC5, CHAD, CCDC78, TMEM204, OLFM1, ZNF608, PPM1E, KCNIP1, MAGEB5, DDX42, MRO, TOR4A, ACCSL, EFNA5, KRTAP10-12, EPG5, PDPR, CD14, WFIKKN1, RTN1, NHERF2, HSPA4, C18orf63, BTD, SIK1, SLC38A9, SLC22A4, KRT7, FAT1, TMEM171, ARHGAP5, PTCD2, WDR41, DUSP1, HNRNPA0, POC5, DGKE, CSH2, RGS7BP, NR0B1, NWD2, LDB2, ACOT6, MRPL28, TSNAXIP1, MTMR7, NPAS3, USP17L27, FCF1, UCHL1, BEAN1, ACD, SERPINB8, SOX8, CLEC19A, GUCY1A1, CLEC18C, INPP5E, SRA1, ZNF366, POLR3G, TIMM9, ATG101, SLC39A6, LRRC3, MED13, SKA2, MATCAP1, DYNAP, CDKN3, RIN3, CYFIP2, PSMC6, CMTM4, SPCS3, PRM1, AP3B1, ZSWIM6, BOK, MBTD1, RGS9, ADCK1, DHX40, ATXN1L, HEXB, DMTN, FHOD1, PAM, BHMT2, MIDEAS, TBCA, SPIRE2, TCL1A, ANTKMT, RAX, SMIM18, PRKCB, USP17L28, VPS35L, SMAD2, S100P, B4GALT7, NAA30, PLA2G15, BNIP1, INTS9, TPGS2, ARHGDIG, COX7B2, TUSC3, MBOAT4, STK10, FLRT2, MLKL, EDF1, TBC1D14, TIMM21, FSTL5, INO80C, PCDHGA10, USP38, HBZ, NRG1, TSHR, C16orf86, ZNF407, AFF4, FANCM, THG1L, CDKL5, NPFF, HSPA2, FHOD3, GABRA1, FAM170A, ENTR1, JDP2, NDFIP1, NIPAL4, DHRS2, DMGDH, TRIM9, CYTL1, CSNK1A1, SLIT3, TXNL4B, GRM7, LRRC59, PNMA1, PRELID1, PDF, C8orf48, HS3ST1, SAPCD2, SLC35A4, ADAM7, CES2, PLEKHG3, ADAMTS19, PRR11, UIMC1, COL13A1, SERPINA4, CCDC47, NOB1, GRPEL2, C5orf63, USP17L30, LCNL1, DOK6, ACSF2, RNF122, CNKSR2, ADRA1A, RNF152, ITGA3, KRT74, BAIAP3, SOWAHA, IL13, BOD1, PCDHGB2, CHCT1, ZDHHC1, PDE6A, SLC6A11, POU4F3, HDHD2, ACTN1, FAM184B, G3BP1, TDP1, NGLY1, NAGPA, METTL2A, TRIO, ESRRB, ADAMTS14, RAI14, LEAP2, ADRB2, GNPNAT1, C5orf52, KDM3B, KRTAP12-2, WDR20, PACRGL, HK3, RNF180, PLK2, ZNF516, TNP2, NLN, ENTPD3, THOC3, PROB1, ARAP3, LCN15, FAM117A, YIPF7, ATP6V0E1, C1QTNF7, ARF6, AK7, STX18, MRPS25, EPB41L4A, IL12B, DPEP1, PROM1, SLF1, HDAC11, ST3GAL2, SREK1IP1, HEATR6, FA2H, DHODH, ZNF396, CDK10, GZMA, PHKB, ARL6IP1, MSH3, PPP4R3C, PCDH18, CENPE, TGFB3, PRDM11, TAS2R1, SOCS6, CCBE1, ZFYVE26, GALNT10, HDLBP, RPUSD1, MYH6, DDX41, C5orf15, NEFM, ISL1, NIN, SEL1L, TACR3, GEMIN2, MPO, VEZF1, STMN4, KRT81, KCNK10, FLT4, UNC5A, PPP2R2B, RPS29, TRMT44, POLG2, PLEKHD1, TANC2, TUBB4B, SLC2A9, PLEKHG4, RNF208, PBK, ENTPD5, NDUFB1, TACO1, NFATC3, GSTZ1, PCGF3, RIPOR1, U2AF1, API5, HSF5, PCDHGB1, MSX1, FLVCR2, TEKT5, LYRM7, ZNF19, NCKAP1L, HACL1, PCDHGB5, GPR68, PNN, MRFAP1L1, IL25, PPP1R3E, NETO2, TMED10, CD38, KRT4, G2E3, COIL, CDH18, TET2, KRTAP10-11, ERCC8, PCBP2, LMF1, PAX9, PCDH1, ZNF740, TCF25, INF2, XYLT2, ZBTB1, HOXC4, FGF20, SAMD14, HARS2, ZFP2, ZBTB25, JPT2, NME2, DNAJA2, NUDT16L1, SMAD5, ZCCHC2, RTL1, PPM1D, NRDE2, CDC50B, KCNT1, TXNDC16, PIAS2, ANKRD40CL, RAB33B, ZNF821, LCN1, RNF14, SLC39A9, MXD4, SIMC1, DCTN5, UNKL, KRT72, LGI2, OR2Y1, DCTN4, FGF18, RBM27, DIPK2B, FEM1C, RAD51C, C18orf54, VASH1, UBE2I, WDR55, MAB21L2, MFAP3, PGM2, HRH2, RETREG1, PTRH2, BCAR1, SH3TC2, UTP15, C1QTNF8, GRAMD2B, SFTPC, MAGEB10, TEX22, EIF2S1, TERF2, ARRDC1, ADSS1, SGCZ, CSF2, SLC9A5, MEX3C, PGCKA1, ZCCHC4, EXT2, LGI3, RNF44, CKB, MACROH2A1, SEPTIN4, SPTLC2, TIFAB, WDR59, CNTN4, ARHGEF28, STARD4, PNPLA7, TECPR2, CCDC69, LRRC74A, SLC61A1, MACIR, GABRA6, MMD, USP17L15, MAPK8IP3, MAPK4, ANO10, DTYMK, POLI, C5orf46, CRMP1, OBP2A, C7, MAB21L4, MOK, NKX2-6, DNMT3L, APBB2, VEGFC, SNAPC1, GARIN3, DNAAF2, BDKRB1, NFXL1, CCDC154, ATPSCKMT, MKS1, PRF1, PCDHGB4, NME1-NME2, PAPLN, ZFYVE16, FBXL8, KRTAP10-7, KIAA1328, EFS, DUS2, KRTAP10-2, HEATR5A, CLBA1, C4orf46, EDEM1, MAX, AMACR, OTOP1, MAP3K15, LCMT1, HOXC6, ACVR1B, TUBD1, CLU, BOD1L1, ITPR1, TSLP, IL3, HOXC9, SEC24A, NDUFA2, TBPL2, HOXC11, N4BP3, ATP5MJ, SLC12A4, MRPL27, TSPOAP1, MED28, EPHX2, ALPK2, ATP2B2, AMN, CEP120, POMT2, NSMF, PMM2, PHYKPL, ACSF3, IL1RAPL1, SMARCD2, KLHDC1, KCNH5, VSX2, CPEB4, RBM46, GUF1, LACRT, MRTFB, PDGFRB, ALDH6A1, IL31RA, COPZ1, HSF2BP, CREBRF, GNPDA2, SLC7A6OS, KRT75, SLC49A3, KIAA0825, DYNC1H1, KCTD19, TMEM174, SERPINA3, JKAMP, HOXC13, OSMR, CNDP2, ANAPC4, IDUA, HOXC12, GRK4, LMAN1, KIF1A, ZBED8, COQ7, KCTD8, FBN2, RMP24, GPR33, MOCOS, CCDC112, C5orf24, NUMB, SH3BP5, MYO5B, HBQ1, RTRAF, ERAP1, DHX15, SLC66A2, ACOT12, BMP1, LCN9, GFOD2, PIGQ, SOS2, DLK1, RNF224, RS1, SEC16A, PRELID2, SLC9B1, SLC10A1, PIK3C3, ARHGEF38, IL6ST, HDIP1, PSAPL1, GUCY1B1, VPS37A, SMURF2, TMEM141, DHRS7, PPEF1, GPM6A, EML5, ZNF276, C5orf47, RANBP10, KRT77, NRG2, CAMSAP1, SYT16, ELMO3, SYT17, USP32, PAPOLA, CMYA5, DRD1, CACNA1G, THTPA, CNOT6, SLC7A8, MBIP, C8orf58, GTF2E2, ST8SIA3, SLC24A4, SCML1, ROGDI, GNPDA1, RHOBTB3, CHMP1A, GARIN2, PIWIL2, PSMC5, CCP110, ELF2, PSMA3, GRIA1, MBD2, SLC6A1, ABHD5, NHS, D2HGDH, MRPL22, ATG14, BDH2, NKX2-8, HR, E2F4, KIF3A, GRXCR2, FOXN3, LHFPL2, MROH2B, DNAH5, GPHN, CTRL, SLC25A2, MAGEB4, BCLAF3, CBLN2, SOD3, CXXC4, IK, PMPCA, HTR1A, DYM, ITK, SLC36A1, DOCK2, CIAO2B, EXD2, RANBP17, FANCA, MTNR1A, TOB1, ZNF23, TNFRSF10B, TRPC7, CCDC198, PRR7, PTTG2, AGRP, PPARGC1B, GNRH1, OTULIN, RNF130, PRPF39, ADAM21, NOMO2, PLEK2, NR3C1, GALNT1, ABHD12B, MINAR2, CSNK1G3, SHISAL2B, SLX9, SPSB3, DCD, FGA, PCDHGA8, PTGDR, CD180, GRXCR1, TCL1B, GPR65, PITPNC1, SLC8A3, LARP1, TENT2, HIGD2A, CDC25C, HBA1, TMEM100, CALM1, ELMOD2, ZNF620, DCLK3, ABLIM2, STC2, CPLX1, PHLPP2, EIF4E1B, ACOT1, TNFRSF10D, LECT2, TARBP2, PAIP2, SETD7, SIX4, MAP1B, PHYHIPL, RARG, KCNIP4, PNOC, MAP9, SARAF, NR2F1, FIGNL2, NR2C2, PHKA2, KAT2B, NQO1, KRT6B, HNRNPAB, DLX4, XTBD1, WDR7, CARTPT, ITPRIPL2, HAPSTR1, COL23A1, LRBA, TRPM2, MLH1, ZNF445, SNED1, VMP1, ACTBL2, ANKRA2, PDLIM2, XPC, NFAT5, ERO1A, IER3IP1, NACC2, APOH, TAMALIN, NAA15, GPX3, TXLNG, MAGEB2, DEF8, HAND1, REEP4, TSPAN17, RAB24, IGFALS, MAST4, SPOP, CACNG5, PPP1R1A, NSG1, SFXN1, STUB1, LUC7L3, SIX1, GALNT15, FAXDC2, NUP210, EME2, CCNK, KRT3, UTP18, HAGH, SNX24, EPN3, NDUFC1, LRPAP1, FGG, IPO11, PEBP4, PCDHGA3, LRRC26, TEX14, MAML3, CC2D2A, TRIM25, PCDH7, SETD9, KRT82, GRIP2, RDH12, CSHL1, SMIM32, UBLCP1, LAP3, LRRC9, VPS4A, FUT8, PDE4D, KIAA1191, PGAP6, JMY, ACOT4, PABPC4L, SPRY4, PRM3, PPP1R9B, KRT5, FBXO25, BDKRB2, ZNF475, INPP4B, ATP5ME, ADAM20, ATG10, CBS, DCC, IQGAP2, ZFP90, LRRC36, SPINK14, RAB27B, TOP2B, PTGR3, FABP6, ELP3, TNFRSF10A, PRDM7, ATOX1, CACNA1H, CMTM1, HPR, TRAPPC10, LDHD, GLRX5, DCTD, ADAMTS6, NAE1, ZMYND19, SCLT1, ANKRD50, FAM153A, AARS1, XRCC3, STK32A, MALT1, ANKRD11, TMED6, MDGA2, TSEN2, DIO2, SERPINA12, TMEM175, HSD11B2, CCDC177, PCDHGB6, GRP, GRIN1, BIN3, OXSM, ERN2, CHRNA2, PTGER2, ARK2C, CXXC5, SLC14A1, ACTR10, SYNE2, RPL10L, SPAG9, DCAF4, TMED9, ZKSCAN2, KRT85, HINT1, WWC2, PURA, BNIP3L, PDE8B, SSTR1, DICER1, SGPL1, GTF2A1, MTERF4, DACT1, NUDT6, KRT78, SLC6A6, HMBOX1, PIGG, UBE2D2, AP5M1, PRRC1, POU5F2, CDCA4, ANKH, ABCC3, PCBD1, WWP2, UBN1, LMNB1, FGD5, PSEN1, SYNJ2BP-COX16, CRBN, STAC, LOX, CYSTM1, GPX8, CD79B, MAP3K9, ATP8B1, RGS12, XRCC4, GPR78, SLC22A5, ANKDD1B, BEND4, DOK3, JAKMIP1, FAM169A, MARK3, SEPTIN12, TLR3, LITAF, SMIM21, DIPK1C, DGLUCY, BBOF1, PCDHGA1, ZBTB49, SIGLEC15, PPP2CA, NFE2, SIX6, BOD1L2, RDH11, NACA2, JADE1, CACNG1, TMED7, SYAP1, UMOD, GPR137C, DOCK5, FAM174A, GABRB2, TEX15, F2RL2, RBPJ, MEIOB, SOHLH1, MRFAP1L2, BHLHE40, GRIA2, CMTM3, NDOR1, VPS9D1, PTX4, CEP170B, HP, PDK3, GDF9, NMUR2, F2RL1, PCDHGA5, UVSSA, S100Z, RAB40C, SLC18A1, SCARA5, NUDT18, KIF26A, ACAA2, SUMO3, FAT2, ESR2, NRXN3, CPLX2, GOLGA5, LEPROTL1, LIN52, KRT79, L3HYPDH, PACS2, RAD50, RPL17-C18orf32, CLGN, PCSK1, GEMIN5, MSANTD1, GPRIN1, ELOVL7, MIER3, FOXI1, NXPH3, SNCB, TNIP2, PPA2, KNOP1, CAND2, ARSB, MYOZ3, FAM161B, ACOX3, HIF1A, FCHSD1, KRTAP12-3, AIRE, FBXO34, CMTR2, AXIN1, CARMIL2, PCDHGA4, EGFL7, SCFD1, SRFBP1, MAP4K5, KRT73, WRN, GPATCH2L, DMXL1, ZC2HC1C, MCRIP2, ENTPD2, PLK1, EAF1, PCDH12, DAAM1, UBE2B, PWWP2A, DDX28, SRSF5, TOMM20L, GSTCD, PHPT1, ITGB2, WNT8A, ZNF500, CYB561, SPDL1, CDKL3, SLC4A9, BEGAIN, CHST4, AJM1, KLHL3, PITX1, TCF4, PPP3CC, LVRN, COLQ, TENM3, MGST2, KRTAP10-1, LETM1, MGARP, STARD6, ATXN3, KRT71, EXOSC6, CPZ, KIAA0232, PRMT7, TLR2, SOCS1, HSPA4L, GLRB, ZNF619, HEATR4, NHP2, HOMER1, ESRP2, PDE1B, CPEB2, TRIP11, SUSD6, BATF, GPX2, PARD6G, NELFB, MAN2B2, CDH3, NCAPG, CHTF18, RAB3C, SIVA1, NUBPL, NHLRC4, NSA2, HLF, TOM1L1, COMMD10, FSCB, MIS18BP1, DCAF8L2, ADRA1B, CDH20, MARCHF11, ST8SIA5, CDH16, PCDH10, CHURC1-FNTB, GABRG1, DTNA, ZBED11, PJA2, PDHA1, EBF2, JMJD8, LOXL2, PWP2, ADRA2C, NOP14, RELL2, LCAT, GALC, SOCS4, TMEM260, MSR1, CD82, SERPINB10, PNMA2, MILR1, CRIP2, SLC26A1, RHBDL1, ING5, ESM1, MIPOL1, KLHL28, SCARA3, SEL1L3, FKBP3, CCDC88C, EXTL3, DCAF8L1, GPR135, ATP6V1B2, SH3RF2, HAGHL, GRM6, APBB3, EVL, INSYN2B, GTSF1, ATP5MC2, FAM13B, ST8SIA4, BAG5, MYOT, NREP, TMEM250, KCNN2, SLC30A5, GPR132, RIT2, PCDHGA11, RELCH, ZNF385A, DND1, RTTN, TUNAR, SH3TC1, FBXO38, ZDHHC22, GDE1, PCDHGA2, BEND2, INTS2, NOAZFP, TARS1, KIF2A, EML1, ERGIC1, SGO1, MGAT4D, TRNT1, LCN8, RNF43, C16orf89, KCTD9, PRR29, TNPO1, FAM151B, DDX46, THAP4, FBLN5, LYSMD3, CAST, PRR13, FHIP2B, MAGEB1, USP17L19, PI4K2B, C6, LRRN1, TIMD4, CCNJL, HMMR, SLC4A7, RHOJ, SF3B3, PPP4R3A, WARS1, FGFR4, CTSG, PTTG1, ANAPC2, SMAD7, PLPP1, TSPAN18, PCYOX1L, MPG, DDX4, PFN3, KRT6C, CKMT2, HMGCR, TPSD1, KLKB1, AGGF1, TAF7, SAP30L, NKX3-1, LNPEP, STPG3, MID1IP1, FUT7, DPP7, PLRG1, KRTAP12-1, SCML2, FBXW5, SERPINA9, MC1R, HSP90AA1, ACOT2, PGGT1B, AGXT2, JADE2, UNC5B, YY1, FBLL1, PTGDS, OR4D1, MAMDC4, TSPAN7, MANBA, SH3KBP1, PASK, SLC25A46, ITGB7, CCT5, CTCF, MBLAC2, FAHD1, USP17L5, ABCA2, SLC39A8, RNF145, TBC1D1, HSPA9, HAS3, NEUROG1, DPEP2, CTNND2, ENKD1, MSX2, PCDHGC4, USP17L20, MGAT1, NR4A1, CCDC25, PYGL, SNX2, NSG2, ANKRD40, SRP19, SPATA2L, NETO1, PPIC, ADAMTS2, MCIDAS, PDE6B, CDHR2, DEFB131A, ADGRA3, MTHFD1, TBATA, ZNF621, SCGB3A1, ATP10D, FGF1, NEIL3, SIPA1L1, KRT86, DEXI, SMIM15, PSD2, C17orf67, CRHBP, SGCA, MTSS2, SOAT2, ME2, TRADD, FNTB, NRARP, FBXO33, NUDT14, PPM1A, ZNF354B, KRTAP12-4, GM2A, NTHL1, ATF7, EPX, DMAC2L, CIPC, ETF1, GATD3, SLC25A48, KCNK13, RBBP7, TGFBI, PANK3, TRIM36, NME4, MRPS34, DCAF5, TANGO6, RCOR1, ZNF778, SMPD3, PPARGC1A, CSTB, FAM193A, HARS1, IL5, TNFAIP8, MYH7, CHSY3, MSLN, SMAD4, CDC42BPB, EGR1, ATP6V0D1, PELO, UQCRQ, SLC35B1, EGR3, BTNL8, PTGR2, TADA2B, PIGH, GPBP1, MAN1B1, TXNL4A, PDGFC, DEPDC1B, ITGA5, KRT2, RPL36AL, CELF4, ARG2, TOPAZ1, CDH15, SEC14L5, FAT4, ERG28, CDX1, B3GNT9, CACNG3, KCNH6, MCC, TXNL1, ADNP2, CIAO3, ADD1, NUBP1, PKD2L2, SLCO6A1, ZNF454, LSM11, ACVRL1, CYB5A, ERN1, F11, ASPG, MAPRE2, ICAM2, ZNF532, ITGA1, BRF1, DCANP1, GPSM1, NME5, HGFAC, DPYSL3, WDR4, KTN1, PDIA2, ABCC11, GABRG2, SLC25A37, ANKHD1, KIF2B, LHX3, RGS11, NPY2R, CEP95, HAVCR2, KRT18, CES3, TRAPPC13, RNF150, HBEGF, GMFB, SLC35F4, HELZ, TPRN, F2R, USP17L11, KRTAP10-6, TPSAB1, DDHD1, EFCAB11, STON2, SERINC5, TMEM40, CTBP1, SLC30A9, DPEP3, KRT80, USP17L13, SLC22A31, TRIM37, CCDC68, LRR1, RPS14, ORC6, MNAT1, FAM234A, PRM2, SNW1, SLBP, IL15, OR4D2, PCDHGA7, KCTD16, CLTB, CKLF, ZFYVE21, IFT43, PCYT1B, UBAC1, LRAT, REEP2, NPRL3, BCL11B, HSF4, ZFP1, BTNL9, OTP, R3HCC1, WDR89, SCOC, SLC27A6, ARID4A, PCDHGA9, FBXW11, NOXRED1, SUMF1, WDR25, SAV1, GABRA2, NGFR, FGFRL1, DDX5, FAM53A, SLC7A11, ONECUT2, UBE2D3, COX16, AREL1, SP1, ARL8B, NOTCH1, NUDT12, RPS6KA3, SLCO4C1, MATR3, MAGEB6, TPPP3, LIPG, UCP1, CDC23, METTL26, SHCBP1, GSR, DEGS2, SCN4A, PSKH1, HOXC10, MSI2, USP17L10, BCAS3, TIGD6, SGCD, ITFG1, TSPEAR, ZNF24, C5orf58, CAMK2A, NEFL, TMEM167A, NOCT, ZNF300, NKX3-2, SPON2, TNFRSF11A, PLAC8L1, DHFR, SNTB2, LRRC70, RASGEF1C, ELL2, TSSK1B, TRMT5, GFPT2, SPZ1, TEDC1, ATP8A1, MTX3, PCTP, GLG1, AP1G1, GABRB1, KRT76, TNIP1, KCNG2, CNOT7, SPINK7, TP53I11, MRFAP1, HTRA3, TRAPPC6B, SLC29A3, HSPB3, LRRFIP2, POLR3D, CA10, IL5RA, FOS, EIF5, MARCHF3, RFWD3, ZDHHC2, DCAF4L1, TELO2, MICU3, CXCL14, RHOT2, ADAM19, AKT1, C1QTNF2, PPP2R2A, TTC7B, NPNT, GPR151, SPATA9, ACCS, FAM53C, LSM3, SNX18, CDCA2, LIMD2, HAPLN1, SYT4, JAKMIP2, OXNAD1, DIAPH1, VIPAS39, PIGN, PCDHGB7, WDR1, TMX3, TNRC6A, GABRP, LCN6, CCDC175, EXOC3L1, SPOCK1, SLC25A31, POLN, TUBB3, MAP3K3, SV2C, RNF175, ANGEL1, DRC4, ANKRD31, RASA1, SPATA7, MCTP1, CCKAR, CCNB1, NDUFS4, MAEA, ARX, UBTD2, SLC26A2, SMUG1, CETN3, SETMAR, IL9, PECAM1, ZNF839, NOVA1, NOL3, ANKHD1-EIF4EBP3, SREK1, GMCL2, TMEM128, CLINT1, SLC25A21, FBXO16, ZFHX2, CNOT8, BTF3, SETD3, HTR4, KRT8, DNAAF8, NOP16, RNF212, SLC16A9, HNRNPA1, FSTL4, FBXL17, SHROOM1, ALG1, TMC5, STRADA, C11orf96, NEK9, NDUFAF2, MBD1, GCNT4, ZNF518B, DUSP4, DELE1, KIF13B, GZMK, SORCS2, EBF1, SKP1, LTBP2, RPS15A, AGPAT2, TLR4, PIERCE1, SCAMP1, C8G, CLMN, MTREX, SLC34A3, PSMD12, KLHL34, MAP3K12, ANXA6, AFAP1, PRKCH, LGMN, YTHDC2, EME1, MYLK3, GLT6D1, FNDC9, CRAMP1, DBN1, KATNAL2, GIN1, TBC1D9, ZCCHC9, GNG13, ICOSLG, DPF3, TMEM129, USP17L17, CUEDC1, MKRN2OS, CCDC102B, RPL17, PRR16, CFDP1, PCDHGA12, RRP1B, CDH19, DDX19A, PSTPIP2, ULK4, TLX3, EIF1B, IRF1, ANKRD55, AGXT, BCL2L2, CENPK, DOK2, GPHB5, DHX38, SGTB, LRRC3B, AP3S1, JAG2, DCP2, PKNOX1, NGB, PFDN1, IGFBP6, EEF2KMT, ARSI, LYAR, ASB5, IGIP, PCDHGC5, BRIX1, SPATA20, SEC11C, HAUS3, ESCO2, TVP23A, HAUS1, PPP2CB, HMHB1, IL17B, FGFBP1, KRTAP10-4, PROX2, NGDN, COG8, STIM2, HMGXB3, TMEM43, COL1A1, MYCBPAP, ANKRD9, TMED8, METRN, ENTPD4, SLC25A29, KRT1, NIP7, IST1, NME1, MAK16, EFCAB3, TMEM161B, PRKCA, HMSD, CLNK, CDKN2AIP, RPS23, MAGEB3, BTBD6, CACNG4, RGS14, TMEM144, MEGF10, APC, ISOC1, STXBP6, RAI2, TCOF1, ANKRD33, CHMP7, CSMD1, NEMF, CINP, MAGEB18, TMEM92, KIAA0586, SSBP2, ZBTB7C, SYNPO, ZNF718, MED7, RARB, APPBP2, EFCAB9, ATP6V1D, CTPS2, RPL32, NPIPA1, ALDH7A1, TTC23L, AKAP1, PURG, ENTPD8, DDX19B, TTC1, SLC34A2, RNFT1, MAP7D2, VRK1, CAMK4, PHLPP1, NPM2, CDKL1, ZMAT2, SNCAIP, ISM2, EIF4EBP3, SLC39A14, ZNF395, EDIL3, PPP2R2C, SMOC1, DYNC1LI2, ATP5F1A, PPP1R2B, NID2, SLC23A1, HHIPL1, SEPTIN2, TMCO6, PPP1R13B, VDAC1, RD3L, DPH3, MTA1, RBSN, NPM1, CYSRT1, CARHSP1, COG4, CDH1, ZNF410, PPP1R7, RPRD1A, KIF4B, TMED7-TICAM2, AGA, PHAF1, GRPEL1, ALKBH1, ATG4B, ADAM28, SPATA4, SMIM22, TERB1, NEK10, NPDC1, PLD4, PFKL, MYO10, EIF1AX, DPYSL2, CHURC1, ZC3H14, CTNNB1, MYL5, TXNDC11, FAM193B, EXOC5, TMEM33, SYNE3, CAPN7, RAPGEF6, RBPMS, OR2V2, SIL1, FERMT2, ZNF397, WDHD1, ZFP36L1, ADGRV1, TRAF3, DCTN6, FGB, RBM25, LCN10, TDRP, TMEM208, GNG2, KRTAP10-9, PALD1, CEBPE, FTSJ3, MIA2, ZFHX3, FNIP2, NICOL1, ELP2, MAN2A1, RBFOX1, SH3PXD2B, DNLZ, NUGGC, CDH7, CISD2, MGAT2, GLYR1, THBS4, COX11, CATSPER3, FGF17, SMIM3, SPMIP2, MAPK9, MED6, CTNNA1, TRIM35, CMTM5, MRPS23, WDR24, CMA1, ZNF721, RSAD1, NSD1, FBXL7, TMEM232, DIO3, DOK7, RAD1, NPC2, MEF2C, SPINK13, ARSK, C1QTNF3, ARB2A, PDE9A, RPL26L1, MRPS27, YIPF5, PMFBP1, DBNDD1, ERBIN, CIITA, GH1, GALNT16, ATG2B, TTC8, TCF7, STK32B, RNF4, MZB1, SAMD15, ANKS3, RGS6, ARAP2, LRFN5, SNAPC4, MOCS2, RABL6, ZFP62, WDR90, ACE, CBFB, EVC, CORIN, ADGRG2, CXXC1, HSBP1L1, NSD2, KRTAP10-10, DNAJC18, ERAP2, TMEM203, MGRN1, EOMES, SLC36A2, BST1, FOXA1, PPIP5K2, XPO7, TMEM229B, TAT, GAB1, PDP2, TBC1D19, TRIM23, TBX2, RRP1, PPP1R36, CLK4, MAPK1IP1L, LARS1, SKIC3, USP17L12, TTLL5, MARCHF10, FRMD6, PDK2, GRK6, ELOA2, PHAX, SEMA5A, WWC1, NPR3, UQCC4, WDR36, ZNF879, CLTC, PTTG1IP, CA4, SPMIP10, CCDC85C, USP7, SNRNP25, TRMT61A, C4orf33, USP17L4, ITGA2, C14orf39, NOXA1, TAPT1, ZNF474, STK25, BICC1, FCHO2, AXIN2, OTX2, LCP2, METTL6, PDXK, TTI2, INTS12, ZNF354C, VPS35, AQP8, FGFBP2, RAB26, KAT7, QDPR, THAP11, CERT1, EIF4B, L2HGDH, SPRYD3, RIOK2, IRX2, ADAMDEC1, NKX2-5, GRIN2A, NME3, SLC25A47, ARK2N, FZD3, RPL14, BTNL3, HTT, GFRA3, PRKD1, P4HA2, CACNA1B, CTXN3, FAM114A2, ARRDC3, TCAIM, CCDC183, FBXL5, CENPH, AFG2A, RAB15, CLEC16A, FCSK, TAC4, RBM22, REEP5, COA8, ARL10, PPID, FAF2, CEP128, SRSF1, ZFYVE28, EXOC3L4, GAK, INTU, ZNF595, PDLIM4, STXBP4, STYX, CNDP1, CBX5, HBM, CFAP184, UBE2G2, HAVCR1, MXD3, DIMT1, SERPINB2, VRTN, SYNDIG1L, FARP2, BRD8, FTMT, NELFA, MRPS2, UBALD1, ABCD4, UBE2E2, PCNX1, SOX30, POLR3K, PCBD2, RPS6KA5, CD226, CES4A, NARS1, S100G, AGPAT3, SLIT2, VCPKMT, SKOR2, ZCCHC10, CFAP410, SH3BP2, LPO, CDH13, MEIKIN, KLHDC2, CPLX4, ALKBH3, COX7C, ETFDH, BANK1, SCGB3A2, UBXN8, SORBS3, SHISA3, HOMEZ, SEMA6A, SEPTIN8, CD74, KLC1, SMIM20, ZNF346, OR2V1, GFM2, NEURL1B, RAD51B, MAP3K1, CLEC14A, ZNF622, FAM149A, ERH, KCNMB1, RBBP6, AP1G2, TTC9, GAPT, TNS2, CYP4V2, HSD17B4, SLC6A7, NFATC1, ANKRD28, ARL15, DNAL1, LOXHD1, YLPM1, ARL14EPL, POFUT3, PDILT, SPINK6, EMB, QSOX2, AKAP5, TPSB2, TMX1, PPP2R5E, CIMIP2A, EXD3, WFS1, ALX4, ZNF732, TTC17, UNC5D, RAF1, MC4R, ASPNAT, LGALS3, C18orf32, F12, CCNI2, MARCHF6, SLC34A1, PLK4, DLX3, PABPN1, ARHGEF37, KRT6A, ZBED3, FBXO15, FAM81B, PIK3R1, CLDN22, SMPX, RFESD, ANKRD34B, CSH1, SLC22A17, SCPEP1, IRF2BPL, PARP8, BMP4, LIX1, AHNAK2, CHTF8, FBLN2, NUDCD2, TXNDC15, ARMH4, DGKQ, TLK2, PCDHGB3, TNFAIP2, GZMB, GSKIP, NDST1, EGLN3, PMAIP1, ANKFN1, ACSL6, CENPT, NUTF2, LRRTM2, PPWD1, CWC27, TDRD9, DTHD1, SSNA1, SAR1B, AKAP6, SERPINA5, GNPTG, TOGARAM1, PELI2, SSTR5, SETBP1, CLEC18A, SLC36A3, PLEKHH1, KRTAP10-8, CSAD, CDC20B, RXFP1, PTPN21, LCN12, CYB5B, CYP46A1, MARVELD3, KRT83, PSMB10, METTL22, GPT2, TBX4, RGMB, SEPSECS, ZC3H7A, RHOBTB2, GLRA1, ZNF596, SPARC, PRR35, GLRX, SNN, EHMT1, VTI1B, MRPL41, CSF1R, PKD1L3, TPSG1, SYNJ2BP, OTULINL, CMTM2, SLC9B2, LCORL, TMEM186, ZNF141, COQ6, AMHR2, TEX2, TICAM2, DTWD2, CHCHD4, ATG12, RHBDF1, PPL, ENC1, FNIP1, CCDC174, PAEP, CLRN2, TNFRSF10C, ABCC12, SERPINA11, NUBP2, DNAJC21, SPINK5, GSC, POLA1, GNA13, TACC3, LIMCH1, SUPT4H1, REPS2, DHX29, SLC7A6, C16orf96, RRAD, UAP1L1, EVC2, FER, FAM13C, PSMD7, RMND5B, ZNF354A, ISCA2, BCL2L2-PABPN1, CRYAA, TSHZ1, SFRP2, TENM2, DPH7, CHP2, CLDN24, DCLK2, WFIKKN2, SLU7, LMAN2, CALCOCO1, ZFYVE1, BRIP1, RELL1, FAM194C, ARHGAP26, PCNX4, SPRY1
Column: 13073_2025_1576_MOESM4_ESM.xlsx-Signif_genes_vs_ERpHER2n-Basal-genes_LumA_loss

Paper: PMC12667147 (part 4 of 6)
